Paper: PMC5029714
Gene lists read by software from the paper's tables and supplementary files (Rummagene). Names were converted to human gene symbols, whatever the organism studied; row order is not kept.

Column: oncotarget-07-24455.nxml--Gene
Caption: which included 5 μl SYBR Green real-time PCR mastermix (Toyobo Co. Ltd., Osaka, Japan), **3**  Primer sequences used for real-time PCRnestinGFAPTHS100BIL17Foxp3GAPDH
Genes (6): GFAP, S100B, TH, NES, IL17A, GAPDH
